Paper: PMC10188262
Gene lists read by software from the paper's tables and supplementary files (Rummagene). Names were converted to human gene symbols, whatever the organism studied; row order is not kept.

Column: IJG2023-9705159.nxml--Interacting_proteins
Caption: database prediction showed that MET protein has interaction with other 10 proteins (Figure 10, **Table 4**)  List of interacting proteins with their corresponding scoresHGFCDH1CBLGRB2GAB1SHC1CTNNB1CD44PTPN11S100A8
Genes (10): GAB1, PTPN11, S100A8, CD44, SHC1, CTNNB1, CDH1, CBL, GRB2, HGF

Column: 9705159.f2.docx-10-Gene_1
Caption: Supplementary File 2: SIFT and PROVEAN results. Supplementary File 3: PolyPhen-2 prediction. Supplementary File 4: PANTHER-PSEP prediction. Supplementary File 5: I-Mutant 2.0 and MUpro prediction. Supplementary File 6: Deleterious nsSNPs of MET gene predicted by all computational tools. Supplementary File 7: Effects of nsSNPs on structural and functional properties of MET by MutPred2 server. Supplementary File 8: Conservancy scale of deleterious nsSNPs. Supplementary File 9: Position of deleterious nsSNPs in secondary structure. Supplementary File 10: Deleterious nsSNPs present in post-translational modification sites. Supplementary File 11: Effects of deleterious nsSNPs on different properties of MET protein. Supplementary File 12: Gene interactions data predicted by GeneMANIA  Click here for additional data file
Genes (20): SH2B2, RRAS, SEMA4D, FES, RND1, SH2B1, PTPN3, SOCS1, INPPL1, HGF, GLMN, SHD, MUC20, PLXNB1, ARHGAP35, CBL, RHOA, PAX3, GNG12, LECT2

Column: 9705159.f2.docx-10-Gene_2
Genes (16): ARHGAP35, MET, SH2B2, RND1, SHD, CBL, HGF, PTPN3, LECT2, SOCS1, PAX3, MUC20, PLXNB1, RRAS, INPPL1, SEMA4D
